Paper: PMC3771358
Source: Rummagene, which extracts columns of genes from supplementary tables. Genes are given as human symbols even where the study used another organism, and not in the table's order.

Column: v1.xml-Table_1-Unnamed_7
Genes (12): CCDC68, CNNM2, CSMD1, MMP16, MPC2, NRGN, NT5C2, STT3A, TCF4, TSPAN18, VRK2, ZNF804A
